Paper: PMC10255267
Source: Rummagene, which extracts columns of genes from supplementary tables. Genes are given as human symbols even where the study used another organism, and not in the table's order.

Column: plants-12-02079.nxml--Code; plants-12-02079.nxml--Unnamed_1; plants-12-02079.nxml--Genotype; plants-12-02079.nxml--Gen; plants-12-02079.nxml--Genotypes; and 8 more
Caption: study was carried out as nine improved lines and one popular variety of lentil (**Table 13**)  Genotype names, codes, and their sources were utilized in this experimentG1G2G3G4G5G6G7G8G9G10
Genes (6): BAG6 C6orf47 CLIC1 GPANK1 MSH5 PRB3
